Paper: PMC4125485
Gene lists read by software from the paper's tables and supplementary files (Rummagene). Names were converted to human gene symbols, whatever the organism studied; row order is not kept.

Column: NIHMS605410-supplement-1.pdf-0-Roquin
Caption: atoms of this domain and the WH-B domain of cullin 1 is 2.3 Å (**Supplementary Note 1**)
Genes (5): GAPDH, HMGXB3, IL6, PAQR8, PPP1R10
